Paper: PMC12525220
Source: Rummagene, which extracts columns of genes from supplementary tables. Genes are given as human symbols even where the study used another organism, and not in the table's order.

Column: ijms-26-09312.nxml-Table_1-Protein
Genes (7): EXO1, MLH1, MSH2, MSH3, MSH6, PCNA, PMS2
